Paper: PMC10060430
Gene lists read by software from the paper's tables and supplementary files (Rummagene). Names were converted to human gene symbols, whatever the organism studied; row order is not kept.

Column: 41467_2023_37221_MOESM11_ESM.xlsx-Fig_1b-Symbol
Genes (20): APC, BIRC6, DNAH11, DST, FAT4, HERC2, KMT2C, LAMA5, MACF1, MUC16, MUC4, MUC5B, RNF213, SYNE1, TG, TP53, TTN, UBR4, USH2A, VPS13B

Column: 41467_2023_37221_MOESM11_ESM.xlsx-Fig_1c-Symbol
Genes (20): ACCS, ARID1B, ATP10A, CENPF, DOCK4, ECT2L, EXPH5, FAM187B, FAT2, FGD2, FHL5, FSIP1, HTT, KMT2B, LRRC37A3, MACF1, MAP7D3, MUC16, NRXN2, PATJ

Column: 41467_2023_37221_MOESM11_ESM.xlsx-Fig_2a-Sample
Genes (10): APC, BIRC6, DST, HERC2, MACF1, MUC16, MUC5B, SYNE1, TTN, UBR4

Column: 41467_2023_37221_MOESM11_ESM.xlsx-Fig_2f_g-Symbol
Genes (7): ANP32E, ATP5F1A, ATP6V1B2, ME2, PPP1R8, SMAD4, TNPO1

Column: 41467_2023_37221_MOESM11_ESM.xlsx-Fig_2g-ARS_family
Genes (5): AARS1, AARS2, DARS2, HARS2, LARS1

Column: 41467_2023_37221_MOESM11_ESM.xlsx-Fig_3a-Symbol
Genes (205): ADCK5, ADHFE1, ANXA13, ARFGEF1, ARMC1, ASAP1, ASPH, ATAD2, ATP6V1C1, ATP6V1H, BOP1, BPNT2, C8orf33, C8orf82, CA1, CA13, CA2, CA3, CA8, CALB1, CCDC166, CDH17, CEBPD, CHCHD7, CHMP4C, CHRAC1, COL14A1, COMMD5, COPS5, COX6C, CPNE3, CPSF1, CRISPLD1, CTHRC1, CYC1, CYP7B1, CYRIB, DCAF13, DECR1, DEPTOR, DERL1, DGAT1, DPY19L4, DPYS, DSCC1, EBAG9, EEF1D, EFR3A, EIF3E, EIF3H, ELOC, ENPP2, ENY2, EPPK1, ERICH5, ESRP1, EXOSC4, EXT1, FABP4, FABP5, FAM91A1, FBXL6, FBXO32, FER1L6, GDAP1, GFUS, GGH, GPAA1, GPT, GRHL2, GSDMD, HNF4G, HSF1, IMPA1, INTS8, JPH1, KHDRBS3, LACTB2, LRATD2, LRRC14, LY6D, LYN, LYPD2, LYPLA1, MAF1, MAL2, MATN2, MCM4, MED30, MMP16, MRPL13, MRPL15, MRPS28, MTDH, MTFR1, MTSS1, MYBL1, MYC, NAPRT, NBN, NCALD, NCOA2, NDRG1, NDUFB9, NRBP2, NSMAF, NSMCE2, NUDCD1, ODF1, OPLAH, OTUD6B, OXR1, PABPC1, PAG1, PARP10, PCMTD1, PDP1, PI15, PIP4P2, PKIA, PLEC, PLEKHF2, POLR2K, POP1, PPP1R16A, PREX2, PRKDC, PSCA, PTDSS1, PTK2, PTP4A3, PUF60, PXDNL, PYCR3, RAB2A, RAD21, RALYL, RB1CC1, RBM12B, RDH10, RECQL4, RHPN1, RIDA, RIPK2, RNF139, RPL30, RPL7, RPL8, RPS20, RRM2B, RRS1, SACK1A, SACK1H, SAMD12, SCRIB, SDC2, SDCBP, SDR16C5, SHARPIN, SLC25A32, SLC39A4, SNTB1, SNX16, SNX31, SPAG1, SQLE, ST3GAL1, STAU2, STK3, SULF1, SYBU, TAF2, TATDN1, TCEA1, TERF1, TG, TGS1, TMEM64, TMEM65, TMEM68, TMEM70, TOP1MT, TPD52, TRAM1, TRAPPC9, TRPA1, TRPS1, TTPA, UBE2V2, UBR5, UQCRB, VCPIP1, VIRMA, VPS13B, VPS28, WASHC5, WWP1, YTHDF3, YWHAZ, ZC2HC1A, ZFAND1, ZFTRAF1, ZHX2, ZNF696, ZNF706

Column: 41467_2023_37221_MOESM11_ESM.xlsx-Fig_3b-Symbol
Genes (6): IMPA1, LYN, PTK2, RAB2A, SCRIB, YWHAZ

Column: 41467_2023_37221_MOESM11_ESM.xlsx-Fig_3c-Symbol
Genes (9): CCNE2, IMPA1, LYN, NDRG1, PTK2, RAB2A, SCRIB, STK3, YWHAZ

Column: 41467_2023_37221_MOESM11_ESM.xlsx-Fig_3e-Symbol
Genes (12): CBL, CRK, CRKL, KRAS, LYN, MAPK1, MAPK13, MAPK14, MAPK3, PTPN6, RRAS, SHC1

Column: 41467_2023_37221_MOESM11_ESM.xlsx-Fig_3f-Kinase
Genes (7): AKT3, MAPK1, MAPK14, MAPK3, MAPK7, RPS6KA3, TGFBR2

Column: 41467_2023_37221_MOESM11_ESM.xlsx-Fig_3g-Kinase
Genes (7): AKT1, MAPK1, MAPK14, MAPK3, MAPK7, RPS6KA3, TGFBR2

Column: 41467_2023_37221_MOESM11_ESM.xlsx-Fig_4g_h-Kinase_Gene
Genes (14): ABL1, CHUK, DYRK1B, ERBB2, FLT1, IGF1R, KIT, MAP2K7, MAPK14, PDK1, PRKCI, PRKDC, PRKG1, PTK6

Column: 41467_2023_37221_MOESM11_ESM.xlsx-Fig_5e-Unnamed_0
Genes (7): AARS1, DARS2, FARSB, PARP1, PARP14, PARP9, TARS2

Column: 41467_2023_37221_MOESM11_ESM.xlsx-Fig_5g_h-Unnamed_0
Genes (23): CD276, DHFR, DNMT1, EGFR, ERBB2, EXOSC9, FEN1, MAPK1, MCM3, MCM4, MCM5, MCM6, MKI67, NASP, PARP1, PARP14, PARP9, PCNA, RFC1, RRM1, RRM2, TOP2A, TYMS

Column: 41467_2023_37221_MOESM11_ESM.xlsx-Fig_6f-Symbol
Genes (649): AAR2, ABCB7, ABCD3, ABCE1, ABHD12, ABHD14B, ABHD16A, ACADSB, ACOT7, ACP1, ACSL1, ACSL4, ACTR1A, ADAR, ADH5, ADSL, AFG3L2, AGFG1, AGPS, AIFM1, AIMP1, AIMP2, AIP, AKAP8L, ALG1, ANKFY1, AP3D1, APOE, APOL2, APOOL, ARAF, ARCN1, ARF4, ARFGAP1, ARFGAP2, ARFGAP3, ARHGAP8, ARIH1, ARIH2, ARL1, ARMC6, ASCC1, ASS1, ATAD3A, ATL2, ATP5ME, ATP5MF, ATP5MG, ATP5MK, ATP5PB, ATP5PO, ATP6V1H, AUP1, BAG2, BBS7, BCLAF1, BPTF, BSG, BUB3, C1QA, C1QB, C8A, CACYBP, CAMK2D, CAMK2G, CANX, CASP3, CASP7, CBR1, CCDC47, CCDC88B, CCT7, CCT8, CD2BP2, CDC42EP1, CDC73, CDKN2A, CFL1, CFP, CHCHD3, CHTF18, CHTOP, CIAO1, CIAO2B, CIRBP, CISD1, CLIC4, CLPX, CLTC, CNIH4, COMMD3, COPB1, COPE, COPG1, COPG2, COPS3, COQ8A, COX20, COX4I1, COX7A2, COXFA4, CPNE1, CPT1A, CSE1L, CSNK2A1, CSRP2, CTBP1, CTPS2, CTU1, DARS1, DCAKD, DCP1A, DCTN1, DCTN2, DCTN4, DDOST, DDX20, DDX39B, DERL1, DGKA, DHCR7, DHRS7B, DHX40, DIS3, DNAJA2, DNAJA3, DNAJC10, DNAJC11, DNAJC7, DNM2, DSP, DSTN, DYNC1H1, EARS2, ECHDC1, ECPAS, EDC3, EEF1D, EEF1E1, EHD4, EI24, EIF2B5, EIF2S1, EIF2S2, EIF3A, EIF3F, EIF3G, EIF3H, EIF4G1, EIF5A2, ELAVL1, ELOVL5, EMC1, EMD, ERH, ESYT1, ESYT2, ETFA, EWSR1, EXD2, EXTL3, FAM162A, FAR1, FASN, FAU, FBL, FBXL18, FBXO30, FCRL5, FECH, FGB, FGF2, FHL1, FKBP8, FLNA, FMNL1, FN1, FNBP1L, GAK, GAPDH, GAPVD1, GC, GCAT, GCDH, GCN1, GFM1, GFPT1, GLMN, GLT8D1, GMPPA, GNB1, GNB1L, GPAT4, GPX8, GTF3C5, GTPBP4, H1-0, H2AC12, H2BC11, H3-3B, H4C9, HACD2, HACL2, HBA1, HBE1, HECTD1, HELLS, HIP1R, HK1, HLA-A, HLA-B, HLA-C, HNRNPA0, HNRNPAB, HNRNPC, HNRNPD, HNRNPDL, HNRNPK, HNRNPL, HNRNPR, HNRNPUL1, HSD17B11, HSD17B12, HSD17B4, HSDL2, HSPA4, HSPH1, HUWE1, IARS1, IARS2, IDH3B, IDH3G, ILF2, ILF3, IMMT, IMPDH2, IPO4, IPO5, IPO7, IPO9, IQGAP2, IRAK1, ITGA7, ITIH4, KHDRBS1, KTI12, LAP3, LDAH, LDHA, LDHB, LIMA1, LIMS1, LMF2, LMNB1, LONP1, LPCAT1, LRPPRC, LRRC1, LRRC47, LRRC59, LSM12, LUC7L2, MAGED1, MAGED2, MAGT1, MAOA, MAP2K2, MAP2K3, MAP2K7, MAPRE2, MARS2, METTL13, MGAT2, MGST2, MGST3, MICOS13, MLEC, MLKL, MOCS3, MOGS, MPC1, MPDU1, MPDZ, MRPS35, MRPS7, MSH2, MSH6, MSI1, MT-CO2, MTCH1, MTCH2, MTHFD1L, MTR, MTX1, MYL6, MYO1B, MYO1C, MYO1D, NAA30, NAMPT, NAP1L1, NAP1L4, NCAPH, NCLN, NDUFA11, NDUFA5, NDUFA8, NDUFA9, NDUFAF3, NDUFB4, NDUFC2-KCTD14, NDUFS1, NDUFS2, NDUFS3, NDUFS7, NDUFS8, NDUFV1, NDUFV2, NEK7, NKIRAS2, NME2, NOC2L, NPM3, NSDHL, NUBP2, NUP205, NUP93, OAS3, OPA3, OSBPL8, OSTC, OTUB1, OXA1L, PABPC1, PABPC4, PAFAH1B3, PAM16, PAPSS2, PARP1, PC, PCBP2, PCID2, PCK2, PDCD2, PDCD2L, PDCD6, PDE12, PDLIM5, PDLIM7, PFDN5, PFKL, PFKM, PGAM5, PHACTR4, PHB2, PIGK, PIP4P1, PISD, PLK1, PML, POLD1, POLD3, POLE, POLR1C, POLR2B, POLR2C, PPM1F, PPM1G, PPP1CA, PPP1CC, PPP2R1A, PPP2R1B, PPP6R1, PRAF2, PRDX1, PREB, PRIM2, PRKDC, PRP4K, PRPF19, PRPF6, PRPF8, PRPS1, PRPSAP1, PRPSAP2, PSMA1, PSMA2, PSMA3, PSMA4, PSMA5, PSMA6, PSMA7, PSMB1, PSMB3, PSMB4, PSMB5, PSMB6, PSMB7, PSMC1, PSMC2, PSMC3, PSMC5, PSMC6, PSMD1, PSMD10, PSMD11, PSMD12, PSMD14, PSMD3, PSMD4, PSMD6, PSMD7, PSMD8, PSMG1, PSPC1, PTBP1, PTGES2, PTPMT1, PTPN1, PTPRF, PTRH2, PUM1, PYCR1, PYCR2, PYGL, QRICH1, QTRT2, R3HDM1, RAB13, RAB34, RACK1, RAD50, RAD9A, RAF1, RAN, RANGAP1, RBBP4, RBM22, RBM39, RCN2, RDH10, RDH11, RDH14, RECQL, RELA, RFC1, RFC2, RFC3, RFC5, RHOT1, RHOT2, RIC8A, RNF114, RNF220, RNGTT, RO60, RPA1, RPAP1, RPL10, RPL13A, RPL14, RPL15, RPL18, RPL18A, RPL21, RPL22, RPL24, RPL26, RPL27, RPL29, RPL30, RPL31, RPL34, RPL35, RPL35A, RPL36, RPL36A, RPL37A, RPL38, RPL6, RPL9, RPLP0, RPLP1, RPN2, RPP30, RPS10, RPS12, RPS13, RPS15, RPS17, RPS20, RPS23, RPS24, RPS25, RPS26, RPS8, RPS9, RRAGC, RTCA, RTRAF, SACK1H, SAE1, SAMD1, SAMHD1, SAMM50, SCAMP4, SCO2, SDF4, SDHA, SDHB, SEC11A, SEC61A1, SEC61B, SERPINH1, SF3B3, SF3B6, SFXN2, SFXN4, SGPL1, SGPP1, SKIC3, SLC16A1, SLC1A5, SLC25A10, SLC25A12, SLC25A19, SLC25A21, SLC25A22, SLC25A24, SLC27A4, SLC3A2, SLIRP, SMAD3, SMARCAD1, SMC1A, SMC2, SMC3, SMC4, SMN1, SMPD4, SNAP47, SNRPD3, SNRPE, SNRPN, SNTB2, SPG21, SPTLC2, SQSTM1, SRM, SRP68, SRP9, SRPRA, SRPRB, SRSF2, SRSF3, SRSF5, SRSF6, SRSF7, SSR1, SSR3, SSR4, STK25, STT3A, STUB1, SURF4, TARS1, TARS2, TBC1D4, TCAF1, TECR, THEM6, THUMPD3, TIMM17B, TIMM23, TIMM50, TIMMDC1, TM9SF3, TM9SF4, TMCO1, TMED10, TMED9, TMEM33, TMEM41B, TMPO, TMT1B, TMX2, TNPO2, TOMM40, TOMM7, TP53, TPP1, TRA2A, TRA2B, TRABD, TRAP1, TRIM21, TRIP13, TRMT1, TRMT2A, TSC2, TTF2, TUBA1A, TUBA1B, TUBB2A, TUBB6, TUBG1, TUBGCP2, U2AF1, U2AF2, UBAC2, UBAP2L, UBC, UBE3C, UBR1, UBR4, UCK2, UCKL1, UFL1, UGDH, UMPS, UNC45A, UQCR10, UQCRH, UQCRQ, USP5, VARS1, VAT1, VCP, VDAC2, VPS13A, VPS51, WARS1, WDR59, WHR1, WRNIP1, WWP2, XPO1, XPO7, XPOT, YARS2, YIF1A, YME1L1, YTHDF2, ZC3H11A, ZC3H7A, ZC3HAV1L, ZMYM4, ZNRD2, ZW10

Column: 41467_2023_37221_MOESM11_ESM.xlsx-Supplementary_Fig_3e-Symbol
Genes (12): A4GNT, AGRN, ALG12, CYP1A1, CYP2W1, CYP4F12, CYP7B1, FMOD, GALNT12, MUC5AC, PRELP, SLC9A1

Column: 41467_2023_37221_MOESM11_ESM.xlsx-Supplementary_Fig_4b-Symbol
Genes (29): ARFGEF1, ARMC1, ATP6V1C1, BPNT2, CALB1, DGAT1, DPYS, GDAP1, GFUS, IMPA1, LRATD2, LYN, MATN2, MTFR1, OPLAH, OXR1, POLR2K, PTK2, PXDNL, RAB2A, RIDA, SCRIB, SQLE, ST3GAL1, TATDN1, TTPA, VIRMA, YWHAZ, ZNF696

Column: 41467_2023_37221_MOESM11_ESM.xlsx-Supplementary_Fig_4c-Symbol
Genes (127): AARD, ADCK5, AGO2, ANXA13, ARFGEF1, ARMC1, ASPH, ATAD2, ATP6V1C1, ATP6V1H, BOP1, C8orf33, C8orf82, CA1, CA13, CA2, CA8, CCNE2, CDH17, CHD7, CHMP4C, COL14A1, COMMD5, COPS5, COX6C, CPNE3, CPQ, CPSF1, CTHRC1, CYC1, DCAF13, DECR1, DERL1, DGAT1, EEF1D, EFR3A, EIF3E, EIF3H, EMC2, EPPK1, ESRP1, EXOSC4, FABP4, FABP5, FAM91A1, GDAP1, GGH, GPAA1, GPT, GSDMD, HSF1, IMPA1, INTS8, JPH1, JRK, LACTB2, LYN, LYPLA1, MAL2, MATN2, MCM4, MROH1, MRPL13, MRPL15, MRPS28, MTDH, MTFR1, MYC, NBN, NCALD, NDRG1, NDUFB9, NUDCD1, OPLAH, OTUD6B, OXR1, PABPC1, PARP10, PCMTD1, PDP1, PLEC, POP1, PREX2, PRKDC, PTDSS1, PTK2, PUF60, RAB2A, RAD21, RBM12B, RDH10, RIPK2, RMDN1, RPL30, RPL7, RPL8, RPS20, RRM2B, RRS1, SACK1H, SBSPON, SCRIB, SDCBP, SDR16C5, SLC39A4, SNTB1, SPAG1, SQLE, STAU2, STK3, SULF1, TATDN1, TCEA1, THEM6, TMEM65, TMEM70, TPD52, TRAM1, TRAPPC9, UBE2V2, UBR5, UQCRB, VCPIP1, VPS28, YTHDF3, YWHAZ, ZFAND1

Column: 41467_2023_37221_MOESM7_ESM.xlsx-4b-Cancer_associated_genes_CAGs
Caption: DAC stage of the D subtype (Fig. 2a and Supplementary Fig. 3c; Supplementary Data **4a**)  Dataset 4
Genes (591): ABL1, ACVR1, ACVR1B, ACVR2A, AFDN, AFF1, AFF4, AGAP2, AGR2, AIM2, AJUBA, AKAP13, AKIP1, AKT1, AKT2, ALB, ALK, AMER1, APC, APOB, AR, ARAF, ARHGAP20, ARHGAP26, ARHGAP35, ARHGEF12, ARHGEF5, ARID1A, ARID1B, ARID2, ARID3B, ARID5B, ASPSCR1, ASXL1, ASXL2, ATF7IP, ATM, ATR, ATRX, ATXN3, AURKA, AXIN1, AXIN2, AXL, B2M, BANP, BAP1, BAX, BCAS3, BCAS4, BCL10, BCL2, BCL2L11, BCL3, BCL6, BCOR, BCR, BIN1, BMI1, BRAF, BRCA1, BRCA2, BRCC3, BRD7, BRI3BP, BRMS1, BTG1, BTG2, CACNA1A, CADM1, CADM4, CARD11, CARS1, CASP8, CAVIN3, CBFB, CBL, CCDC6, CCN4, CCND1, CCNL1, CD70, CD79B, CDC73, CDH1, CDK12, CDK2AP1, CDK4, CDKN1A, CDKN1B, CDKN1C, CDKN2A, CDKN2C, CDKN2D, CEBPA, CHD3, CHD4, CHD5, CHD8, CHEK2, CIC, CMC4, CNBD1, CNOT9, COL5A1, CREB3L2, CREB3L3, CREBBP, CREBL2, CRK, CSDE1, CSF1R, CSNK2A3, CTCF, CTNNB1, CTNND1, CUL1, CUL3, CYLD, CYSLTR2, DAB2, DAB2IP, DACH1, DAPK3, DAZAP1, DCUN1D1, DDIT3, DDX3X, DDX6, DEK, DHX9, DIAPH2, DICER1, DIS3L2, DLC1, DLEC1, DMD, DMTF1, DMTN, DNMT1, DNMT3A, DOCK4, DPH1, EEF1A1, EEF2, EFNA1, EGFR, EGR3, EIF1AX, ELAC2, ELF3, ELF4, ELL, ELOC, ENTPD5, EP300, EPAS1, EPB41L3, EPHA2, EPHA3, EPHB2, EPS15, ERBB2, ERBB3, ERBB4, ERCC2, ERG, ERRFI1, ESR1, ETS1, ETS2, ETV1, ETV6, EVI2A, EVI2B, EWSR1, EXT1, EXT2, EZH2, FAM120A, FAT1, FBXW7, FCGR2B, FER, FES, FGF3, FGF5, FGFR1, FGFR2, FGFR3, FGR, FH, FLCN, FLI1, FLNA, FLT3, FOS, FOXA1, FOXA2, FOXL2, FOXO1, FOXO3, FOXO4, FOXQ1, FRAT1, FRK, FSTL3, FUBP1, FUS, FYN, FYRD1, GABRA6, GAS7, GATA2, GATA3, GLI1, GMPS, GNA11, GNA13, GNAQ, GNAS, GPR68, GPS2, GRIN2D, GSDME, GTF2I, H1-2, H1-4, H3-3A, H3-5, HCK, HGF, HIC1, HIF3A, HLA-A, HLA-B, HMGA2, HOPX, HOXA9, HPGD, HRAS, HTATIP2, HUWE1, IDH1, IDH2, IL6ST, IL7R, ING1, ING4, INPPL1, IRF1, IRF2, IRF6, JAK1, JAK2, JAK3, JAZF1, JUN, KANSL1, KAT6A, KCTD11, KDM5C, KDM6A, KDSR, KEAP1, KEL, KIF1A, KIT, KLF4, KLF5, KLK10, KMT2A, KMT2B, KMT2C, KMT2D, KRAS, KRT222, LATS1, LATS2, LCK, LEMD2, LETMD1, LGR6, LHX4, LIMD1, LIN9, LITAF, LMO2, LYL1, LYN, LZTR1, LZTS1, MACF1, MAF, MAFB, MAP2K1, MAP2K4, MAP3K1, MAP3K4, MAP3K8, MAPK1, MAPKAPK5, MAX, MCF2, MCF2L, MCTS1, MDM2, MDM4, MECOM, MED12, MEN1, MERTK, MET, MFHAS1, MGA, MGMT, MLH1, MLLT1, MLLT10, MLLT11, MLLT3, MN1, MPL, MRTFA, MSH2, MSH3, MSH6, MTOR, MTSS1, MTUS1, MUC1, MUC6, MUTYH, MXI1, MYB, MYC, MYCN, MYD88, MYEOV, MYH9, NBL1, NCKIPSD, NCOA1, NCOA3, NCOA4, NCOR1, NDRG2, NET1, NF1, NF2, NFE2L2, NFKB2, NIPBL, NKX2-1, NKX3-1, NOTCH1, NOTCH2, NPM1, NPRL2, NR4A3, NRAS, NSD1, NSD2, NSD3, NTRK1, NUP133, NUP214, NUP93, PAF1, PALB2, PARK7, PATZ1, PAX3, PAX5, PAX7, PBRM1, PBX1, PCBP1, PDCD4, PDGFB, PDGFD, PDGFRA, PDGFRB, PDS5B, PGR, PHB1, PHF6, PHLDA3, PHLPP1, PHLPP2, PICALM, PIK3CA, PIK3CB, PIK3CG, PIK3R1, PIK3R2, PIM1, PIM2, PINX1, PLCB4, PLCG1, PLEKHG2, PLEKHO1, PLK2, PLPP5, PLXNB2, PML, PMS1, PMS2, POLE, POLQ, POLRMT, POU2AF1, PPM1D, PPP2R1A, PPP6C, PRCC, PRDM1, PRKAR1A, PRKCD, PRKCI, PRR5, PSIP1, PTCH1, PTEN, PTMA, PTPDC1, PTPN11, PTPRC, PTPRD, PTTG1, PYCARD, PYHIN1, RAB8A, RAC1, RAD21, RAF1, RAP1A, RARA, RARB, RASA1, RASL10A, RASSF1, RASSF2, RASSF4, RASSF5, RB1, RB1CC1, RBL1, RBL2, RBM10, RBM15, RBMX, RECK, REL, RET, RFC1, RHEB, RHOA, RHOB, RIT1, RNF111, RNF213, RNF43, ROS1, RPL22, RPL5, RPS6KA2, RPS6KA3, RRAS2, RUNX1, RUNX1T1, RXRA, SASH1, SCAF4, SEC31A, SET, SETBP1, SETD2, SF1, SF3B1, SH3GL1, SIN3A, SIRT4, SKP2, SMAD2, SMAD4, SMARCA1, SMARCA4, SMARCB1, SMC1A, SMC3, SMO, SOCS1, SOS1, SOX17, SOX9, SPECC1, SPI1, SPOP, SPTA1, SPTAN1, SRC, SRSF2, SS18, STAG2, STARD13, STIL, STK11, STYK1, SUFU, SUSD2, SUZ12, TAF1, TAF15, TAL1, TAL2, TBC1D3, TBL1XR1, TBX3, TCF12, TCF3, TCF7L2, TCHP, TCL1A, TCP10L, TCTA, TENT5D, TET2, TFE3, TFG, TFPT, TGFBR2, TGIF1, THRAP3, TLR4, TLX1, TMEM127, TMSB4X, TNFAIP3, TNFRSF17, TOP1, TP53, TP53INP1, TP63, TP73, TPM3, TPR, TRAF3, TRAF7, TRIM24, TRIM37, TSC1, TSC2, TSHR, TXNIP, U2AF1, UFL1, UNCX, USP4, USP6, USP9X, VAV1, VHL, VWA5A, WNT1, WNT3, WT1, WWOX, WWTR1, XAF1, XPO1, XRN1, YAP1, YES1, ZBTB16, ZBTB20, ZBTB7B, ZBTB7C, ZC3H12A, ZCCHC12, ZDHHC17, ZFHX3, ZFP36L1, ZFP36L2, ZFYVE19, ZMYM2, ZMYM3, ZNF133, ZNF521, ZNF750
